Paper: PMC9719259
Source: Rummagene, which extracts columns of genes from supplementary tables. Genes are given as human symbols even where the study used another organism, and not in the table's order.

Column: 12967_2022_3776_MOESM2_ESM.docx-0-Gene_name
Caption: and approval by the Royal Adelaide Hospital Human Ethics Committee (RAH protocols #060,903 and #140,**2**)  Additional file 2: Table S1. Details of primers used in qPCR validation of gene targets. Table S2. Clinical information on platinum-resistant, platinum-sensitive, initial diagnosed and relapsed patients. Table S3. (A): Peptide profile of proteins upregulated in OVCAR5CBPR compared to OVCAR5 cell line. Table S3. (B) Peptide profile of proteins downregulated in OVCAR5CBPR compared to OVCAR5 cell lines
Genes (8): AKR1B1, FLNA, GFPT2, ITGA1, ITGA2, SNAI1, SQSTM1, TGFBI

Column: 12967_2022_3776_MOESM2_ESM.docx-2-Gene_names; 12967_2022_Article_3776.pdf-4-Gene_names
Genes (18): AKR1B1, BCAP31, DPYSL2, EPHX1, FHL1, FLNA, G6PD, GBP1, GFPT2, HPRT1, ITGA1, ITGA2, ITGAV, NSDHL, PTPRJ, RAB31, SQSTM1, TGFBI

Column: 12967_2022_3776_MOESM2_ESM.docx-3-Gene_names; 12967_2022_Article_3776.pdf-5-Gene_names
Genes (14): ACACA, ACP1, ALCAM, CALB2, CAVIN2, F3, FLNC, FSCN1, KTN1, PCK2, PDIA6, PPME1, SARS2, SEPTIN6

Column: 12967_2022_Article_3776.pdf-7-Gene_names
Genes (8): AKR1B1, FLNA, GFPT2, ITGA1, ITGA2, ITGAV, SQSTM1, TGFBI

Column: 12967_2022_Article_3776.pdf-12-Proteomics
Genes (6): FLNA, G6PD, ITGA1, ITGA2, ITGAV, TGFB1
